Paper: PMC7641803
Source: Rummagene, which extracts columns of genes from supplementary tables. Genes are given as human symbols even where the study used another organism, and not in the table's order.

Column: 13148_2020_960_MOESM1_ESM.xlsx-DMAP_Diff_Fragments-GeneID
Caption: Using DMAP analysis, 76 DNA fragments were identified as differentially methylated out of **1**  Additional file 1: Excel file containing additional information for this study including sheets; ‘Patient_Background’, ‘Symptom_Presentation’, ‘DMAP_Diff_Fragments’, ‘MethylKit_Diff_Cytosines’, ‘Cluster_Data’, ‘MethylKit_Promoter_Full’, ‘DMAP_Gene_Full’, ‘MethylKit_Gene_Full’, ‘DMAP_Pathways’, ‘MethylKit_Pathways’ and ‘Genelist_Overlap’
Genes (67): ZNF836, OLIG1, SLC12A3, SCHIP1, MAP3K7CL, EDDM3A, PHC3, DTHD1, ARRDC4, APBA2, ZSCAN2, CIBAR2, POMC, CIITA, GATB, VTA1, MECR, ZNF385A, DUSP22, GNG7, CBARP, SNCB, MAGI3, CEBPD, SLC19A1, CARD8, NKX1-1, DUS3L, DNAJB13, ECHDC3, LCK, RFPL1, GNAS, WWC2, GABRB3, OTOP3, RYR1, CPXM2, GRAMD4, PLA2G4C, RAB20, FOXP4, HOXB9, IFITM5, SOX1, PAX8, SARDH, RFLNB, MAST4, ZNF141, SEPTIN9, ERICH1, ZNF696, CACNA1H, ZNF714, FBXO47, TMTC4, NUDT14, ERCC6L2, NLRP1, NINJ1, CCDC177, COX19, KRT83, EGR3, SNAPC3, TEKT1

Column: 13148_2020_960_MOESM1_ESM.xlsx-MethylKit_Promoter_Full-Gene_Symbol
Genes (16): ZNF596, PNPLA6, COL9A2, PDZD4, MT1M, SKA3, BEST2, FANK1, POU3F3, ZNF595, C15orf62, NUDT14, SPIN2B, DUSP22, SLFN12, CILP2

Column: 13148_2020_960_MOESM1_ESM.xlsx-DMAP_Gene_Full-GeneID
Genes (28): GNAS, ECHDC3, COX19, HOXB9, APBA2, KRT83, GABRB3, RYR1, SARDH, CACNA1H, CIITA, CARD8, LCK, MAP3K7CL, MAST4, DNAJB13, DUSP22, PLA2G4C, ZNF385A, PAX8, SCHIP1, GRAMD4, ZNF714, SNAPC3, OTOP3, SEPTIN9, EGR3, GNG7

Column: 13148_2020_960_MOESM1_ESM.xlsx-MethylKit_Gene_Full-Gene_Symbol
Genes (80): TBX18, CD6, JPH2, CCDC177, ADAMTS15, SLC6A12, SHC2, ADGRA1, GAK, PDZD4, POTEF, AZIN2, NFATC1, PARD6G, MAD1L1, RCN1, DLGAP2, UMODL1, NEURL1, HSPG2, CLTCL1, GALNT9, TMPRSS9, RBFOX3, NFIC, MT1A, HDHD5, NDRG4, COL18A1, PDZD2, ABCA13, ZNF597, P2RX1, KCNK10, GPR15LG, KIF1A, ZNF596, ADCY4, MEGF11, LRRTM4, TP73, GAS6, CACHD1, JUP, CAMTA1, CPNE7, HSF2BP, IDUA, MMP21, CHLSN, CDH1, RADIL, PHKB, NHLH2, PLEC, CRB2, CASZ1, MUC4, CCDC154, CHID1, RPS6KA2, SLC9D1, CRTAC1, C1orf159, YJEFN3, TRABD2A, NT5DC2, SPIN2B, GNAL, ARHGEF17, PAX7, GRM7, TOR4A, VSIG10L, CACNA1A, SKA3, MCOLN1, MEGF6, ZNF595, FRMD4A

Column: 13148_2020_960_MOESM1_ESM.xlsx-Genelist_Overlap-Gene_Symbol
Genes (108): CHID1, COX19, TRABD2A, SPIN2B, ADGRA1, SNAPC3, PDZD4, HOXB9, OTOP3, EGR3, CACHD1, PDZD2, CRB2, GPR15LG, C1orf159, ABCA13, CCDC177, PAX7, LRRTM4, SCHIP1, ADCY4, JPH2, CCDC154, TOR4A, ZNF714, TP73, DNAJB13, MEGF6, APBA2, PARD6G, MT1A, NT5DC2, RPS6KA2, RADIL, GNG7, TMPRSS9, MUC4, GAK, AZIN2, MAD1L1, KCNK10, MCOLN1, ZNF597, HSF2BP, GABRB3, UMODL1, NFIC, MMP21, ECHDC3, CACNA1A, GNAL, CARD8, POTEF, SLC6A12, VSIG10L, CD6, GNAS, GRAMD4, PLEC, JUP, DLGAP2, SARDH, CACNA1H, HDHD5, RYR1, SEPTIN9, CRTAC1, GALNT9, CAMTA1, ZNF596, SHC2, P2RX1, NFATC1, CPNE7, MAST4, NHLH2, HSPG2, LCK, CIITA, ZNF595, PAX8, PLA2G4C, GAS6, MAP3K7CL, IDUA, DUSP22, KRT83, GRM7, CLTCL1, SLC9D1, ARHGEF17, SKA3, MEGF11, COL18A1, RBFOX3, ADAMTS15, NEURL1, PHKB, CASZ1, NDRG4, CHLSN, FRMD4A, RCN1, CDH1, YJEFN3, TBX18, KIF1A, ZNF385A

Column: 13148_2020_Article_960.nxml--Gene_ID
Caption: (51% and 49%, respectively). The protein-encoding genes with the most DMCs (MethylKit analysis) were PARD**6**  Top hypo-methylated (5 of 43) and hyper-methylated (5 of 41) individual cytosines associated with gene bodies (exons/introns)MEGF6CD6KIF1AMEGF11TMCO3LINC00664LOC642423KCNK10IDUAFAM182B
Genes (7): IDUA, MEGF11, MEGF6, KCNK10, SLC9D1, KIF1A, CD6
